Paper: PMC8687450
Source: Rummagene, which extracts columns of genes from supplementary tables. Genes are given as human symbols even where the study used another organism, and not in the table's order.

Column: fnmol-14-792874.nxml--Gene
Caption: listed the 13 DMPs showing robust DNA methylation changes (|Δβ| > 0.2) as representative (**Table 3**)  Common DMPs showing robust DNA methylation changesIL20CNTD2BRUNOL4C3orf63TTLL1ATP1A1ZNF323LOC723972C14orf182
Genes (7): ATP1A1 CCNP CELF4 IL20 TASOR TTLL1 ZSCAN31

Column: Table_1.xlsx-Table_S1-Unnamed_2
Caption: 616 DMPs (386 hypermethylated and 230 hypomethylated DMPs) shared by both haloperidol dose groups (**Supplementary Table 1**)  Click here for additional data file
Genes (416): AACS ABCC12 ABHD17A ABLIM2 ABR ABTB3 ACSM6 ACSS1 ADAMTS2 ADARB2 ADGRD1 ADPRHL1 ADRB2 AFG3L2 AGPAT1 AGTPBP1 AHSG AJAP1 AK7 AKAP12 ANGPTL4 ANKRD9 ANO1 ANO10 ANXA7 AP3B2 AP3D1 APH1B APOA4 ARHGEF4 ARSG ASGR1 ATG7 ATP1A1 ATP5MC2 ATXN1 AURKAIP1 B4GALNT2 B4GALNT3 BAG6 BAIAP2L2 BCL11A BCL6 BIK BMP4 C1orf159 C1orf198 C6orf118 CA10 CACFD1 CACNA1H CACNA1I CALN1 CARD16 CASP1 CASQ2 CATSPERE CBX6 CCDC148 CCDC172 CCHCR1 CCNP CDC34 CDH26 CDH9 CDK19 CELF4 CFAP53 CHFR CHPT1 CHST11 CKAP4 CLCA4 CLDN7 CLEC14A CNGA3 CNTFR COG5 COL9A2 COMMD4 COQ8B COX4I1 CRACR2A CSMD3 CSNK2A1 CUL5 CYP2W1 DACT2 DAXX DAZAP1 DCLK1 DCTN5 DDR2 DENND2A DGKG DHX16 DIP2C DLG2 DLK1 DNAH10 DNAJB13 DOK7 DPEP2 DPF3 DST DTWD2 DYNC2I2 DYNLRB1 ECHS1 EFCAB5 EIF2AK2 ENPP1 ENTREP2 ESPN ESR1 ETV6 EXD3 EXOC1 EXOC3L2 FAM181B FAM20A FAM89A FANCE FANK1 FBH1 FGF8 FGFR4 FGFRL1 FHOD1 FMNL1 FOXK1 GABBR1 GAD2 GALNS GALNT2 GALNT6 GALNT9 GATA3 GDF5 GFPT2 GGA1 GHR GLRX5 GNAO1 GNG8 GORASP2 GPR161 GPRIN1 GRHL2 GRIN2A GRIN2D GYG1 H3C11 HDAC10 HHIPL1 HIVEP1 HIVEP2 HLA-DQB1 HOXD11 HPS1 HSBP1L1 IGFBP7 IHO1 IL20 INO80 ITGAE JADE1 JDP2 KCNC2 KCNQ1 KCNT1 KHDC4 KIF1A KLF2 KLF3 KLHL17 KLHL24 KLHL36 KRAS KRTAP10-11 LAT LCN1 LDLRAP1 LEMD2 LHFPL3 LMF1 LMTK3 LPAR3 LRP4 LRRC1 LRRC8E LRRFIP1 LRTM2 LYRM9 MAFK MANEA MAP10 MAP9 MAPK15 MAST1 MBD6 MCF2L MDGA2 METTL16 MGAT3 MIDN MIOS MLKL MORN1 MRGPRE MRPL11 MS4A15 MTERF4 MYO16 MYOM2 NDN NDRG4 NFASC NFATC1 NHLRC4 NIBAN1 NKAIN3 NMT2 NOB1 NOD2 NOS1AP NOTCH1 NOTCH4 NOX4 NPS NR2C2 NR2F2 NSUN4 NUP160 OR10C1 OR51D1 PABPC4 PAX2 PCDHA6 PCDHGA1 PCNT PEBP4 PGAP1 PHF23 PIEZO2 PITPNA PKNOX2 PKP1 PLCG2 PLCH2 PLD6 PLEKHG4B PLIN1 POTEA POU2AF1 PPA1 PPM1B PPP1R14C PPP2R2C PPP2R5A PPP2R5C PPP3CC PRDM10 PRDM16 PRDM9 PRDX5 PRIM2 PRKCZ PROK2 PRSS48 PRSS54 PSEN1 PSORS1C1 PTCD3 PTCHD3 PTGES3 PTPN12 PTPRF PTPRN2 PWWP2A PYY RAB38 RAB40C RALGDS RANBP1 RANBP6 RASA3 RASAL1 RASSF3 RBFA RBM17 RFLNA RGS14 RHBDD1 RHOBTB2 RIMBP2 RIPOR1 RND2 RNF141 RP1L1 RPGRIP1 RRBP1 RUNX3 RYR1 SACK1E SAFB2 SCAMP5 SCN5A SCTR SERAC1 SFXN5 SHANK1 SHANK2 SIGLEC11 SIRAL2 SLC25A17 SLC35A4 SLC35D3 SLC45A4 SLC5A10 SLC6A5 SLC9A3 SLURP1 SMCO1 SMOC2 SNX19 SNX24 SNX9 SORCS2 SORD SOSTDC1 SP7 SPTBN4 SRGAP3 SRSF11 SSBP4 ST14 ST3GAL5 STAP2 STK40 STPG1 STXBP2 SV2C TAAR8 TACC2 TAFA5 TAGLN TAGLN2 TAS1R3 TASOR TBC1D1 TBXA2R TFB1M TG TH THRB TJP1 TMED9 TMEM132C TMEM132D TMEM190 TMEM196 TMEM82 TMEM97 TMX1 TNFRSF10D TNFRSF18 TNFRSF8 TNIP2 TNRC18 TP73 TPCN2 TPRA1 TRAPPC6B TRIM31 TRMT61A TRPM4 TTC12 TTC22 TTC39B TTLL1 TTLL8 TUBA3E TYRO3 UBE3C UBTD2 ULK4 UNC80 UQCC2 USP13 USP29 UXS1 VPS26C WBP11 WDR37 WDR45B WDR47 WNT9A YES1 ZBTB45 ZBTB8A ZC2HC1B ZC3H4 ZDHHC7 ZFP41 ZFP64 ZFYVE28 ZG16B ZNF311 ZNF415 ZNF425 ZNF431 ZNF677 ZNF763 ZNF814 ZSCAN31
